Paper: PMC5342040 (part 3 of 6)
Source: Rummagene, which extracts columns of genes from supplementary tables. Genes are given as human symbols even where the study used another organism, and not in the table's order.

Column: oncotarget-07-74120-s005.xlsx-Sheet1-Unnamed_6; oncotarget-07-74120-s006.xlsx-Sheet1-5_1; oncotarget-07-74120-s006.xlsx-Stage-Specific-Morula
Caption: 4 modules were significant to morula/blastocyst (Figure 2B, Supplementary Figure S1 and Supplementary Table S3-**S4**)
Genes (721): NFIA, AP1S2, PHF6, STUB1, POLD3, RFK, GFI1, RPL22, CHAMP1, TFDP2, ZDHHC14, SCD, MPC2, PLAA, CA2, KCNN2, FBLN1, VSTM4, MSRB1, PDE3B, ZNF292, PMF1, BLVRB, NSF, NID2, ATP5PO, PSEN2, TUBE1, LYPD3, TRIP13, SCAF8, ESYT2, RHBG, CAV1, CEP192, THBS3, ROBO4, SLC10A3, SLC25A13, ANXA2, NCEH1, CAVIN2, AHCY, BSG, SMIM1, ATP6V0D2, LCAT, HDAC10, COMMD10, ZNF274, UBQLN2, FLNB, COPG1, GFPT1, VAMP7, PLAUR, UQCRC2, ORMDL2, HM13, HSPB3, EME1, BNIPL, PTP4A1, PPP1CA, KLHDC8A, RNF26, SIX5, VPS28, TTC3, CAPN5, LHPP, ACTB, ATP1A3, ECHDC1, THBD, SLC18B1, EIF1B, NPEPPS, PHGDH, TMEM88, HAO2, TMEM14A, DRD2, MAFG, TCEA2, KIF3C, DBI, CDC26, ABHD4, CRTAP, CTNNAL1, PUS1, KRCC1, RNF39, TTYH2, SLC5A3, GABRB1, CORO7, OSBPL7, ALAS2, HMGXB3, FRMD3, GPAM, AKIP1, MPPED2, FIBIN, HCFC1R1, LAMTOR1, ATP5ME, TECTB, ERBB3, DPY19L3, FNDC3A, TMEM147, TBC1D22A, RHBDD1, ADAM17, TMEM163, TUBD1, HERPUD1, HBP1, MAPKAPK2, SEH1L, TRAF3IP3, TOP1, CETN2, CD99, MPHOSPH9, GLS2, SF3A3, ITFG2, TMEM63A, GGA2, MXI1, ALOX5, ASB3, LRPAP1, CTSH, ZUP1, ATP2C2, FRYL, SLC35B1, NCAPH2, HMGN4, FAM216A, GIGYF2, HMGCL, DCTN3, CLTB, SLC29A2, TRIP11, PRR14, TMEM98, UFL1, DNAH5, ATIC, GPR155, DNAJC17, ACTC1, ZNF24, DCAF1, TEX12, CTDSP2, CASP2, NCOA6, GSK3B, MEF2C, POC5, MPZL2, NEU1, CITED2, TASOR, ADGRB3, SUMF2, CILK1, KLHDC8B, DCTN1, MRE11, RSL1D1, TP53I13, CABLES1, SNX2, EIF4ENIF1, PTPN6, ASIP, COX8A, RPL28, NIBAN1, ABHD11, CA8, RECQL4, TRIM36, CCR9, CHI3L2, ASF1B, LOXL4, MED10, GET1, WDFY2, DHX36, HSPB1, GALNT12, REEP5, RHOF, NPAS4, ACTR10, FBXW7, BLOC1S4, HOXB8, STARD3, PRRX2, GNAI2, ZNF75D, ALOX12, RHOA, SULT1E1, MIB2, NCKAP1, ATP5F1D, SH3BP4, KLHL36, SLC9A5, ZBTB5, GPC3, CHN2, RASEF, ZNF503, DAZAP2, LIN7C, PLXNB1, ABCF2, ATP5MF, TOMM34, CDH26, PPP3R1, WDR3, CASTOR2, PRSS16, EFHD2, RDH11, SGO1, GPRIN2, SIMC1, DKKL1, CCN1, SAMM50, SNCA, RHOBTB2, OPLAH, ENO3, RPP25L, GNPTG, PAPSS1, SRSF5, KIZ, ACSF2, FAM169A, PLBD2, MBTPS2, TMTC2, AMZ2, QDPR, TTC39C, IDH3G, KIAA1217, PKLR, DSG2, DYRK1B, RAD21, NETO2, TRIB2, FSCN2, WDR20, NDUFS7, PTER, ATL1, RRAD, HGF, HP1BP3, CIST1, CKMT1B, DACT2, PIGK, ASPSCR1, ARHGAP45, MRPS31, SUCLG1, UBE2G1, NUP88, HINT1, RNF187, PPP1R3C, PSMD13, ARSA, PCSK6, MAPRE2, SNTB2, ELMO3, CAMK1D, ELAPOR1, TRIM5, MVB12A, CRYZL1, ALDH16A1, TCAF1, ABCB1, SIN3A, CDH2, ZNF592, ZNF23, ACOT2, PARK7, MTCH2, NDUFA7, RECQL, DDX10, RNF34, FANCC, DHRS7B, CSGALNACT2, GLI3, TADA2A, MAN1A1, TMEM185A, GANAB, SPAG9, PTDSS2, DNTT, EXOC7, TCTN1, ADAMTS4, NUMBL, HBS1L, FZD1, IMMP2L, HYAL1, IL1RN, PFDN2, AHNAK, PLCB1, ZNF143, LONP1, ARL4C, MUS81, MSL1, TSPAN4, NDUFS3, CUX1, AASDH, FAM161A, AMDHD1, FGF14, DNAJC19, ECHDC3, CLDND1, RCC1L, DGAT1, CCDC88A, GNGT1, CHPF, PHYHIPL, EFNB1, FBXL4, SPON2, SMIM19, MED6, CCNYL1, APBA3, WDR1, SH2D1A, FOLH1, PI4KA, STC1, TRAPPC2L, SHF, HSD17B11, ZNF451, WBP11, POLD4, ARL6, BAK1, COL6A2, ANXA1, VPS13D, HIBCH, PRKCQ, CEP85, SLC15A2, INIP, SLC2A6, CHP2, SLC44A4, LMF1, MED17, CORO2A, GCHFR, SPTSSA, ENPP2, PAK6, UPK1B, GPAT4, FXR2, VTN, SPAST, FABP5, TMEM86A, CYC1, TYSND1, RBM38, WDR47, EPS15, NGFR, STXBP1, IMPDH2, AP3M1, EIF4A2, VPS11, UBTD2, PVR, CDH3, LSM14A, A2M, SLC27A3, CACNG4, CPSF4, ADGRL1, SLITRK2, CC2D1B, FBXW9, PECAM1, PIGS, CARNS1, MVD, NUPR1, DUSP7, IRAK1BP1, ITGBL1, ZBTB49, MRI1, SLC39A14, CPOX, TBP, COPB1, UBE2I, TMOD3, MED14, PLXNB2, GKN2, ERAP1, PSMB4, CCND2, EEF1G, MAN2B1, TMEM106A, GSN, TRIM52, TXN, SH3BP5L, MAEL, ATP5MC1, RPL26L1, RPS3, PLAGL1, BMPR1B, CTSL, DGAT2, HACL2, ASB8, NKIRAS1, ELOF1, ALDH9A1, VPS51, QRSL1, ABHD10, PIM1, SMARCA5, SLC2A1, CDK2AP2, KIF23, TMA16, RPLP0, APOA1, STK4, NTAN1, VCL, ABRAXAS2, ARHGEF25, MRPS33, RELL1, GAD1, ABLIM1, TEX30, TLE4, NIT2, CYP17A1, VTI1B, TCP11L2, SH3BGRL, KLHL18, NRSN1, TXNL4A, MME, FAM185A, RBBP5, ATG5, ZDHHC12, MPP1, SSR2, RIOK1, ALKBH2, MOS, WDR76, TSPYL5, RBBP7, KLHL13, MPPE1, ATP5MC2, VASP, SNX6, CD48, CCDC181, PDE6D, DBNL, GINS3, HTRA1, LRP2BP, UGGT2, RNF19B, WNT6, MMP7, WAC, GGACT, NIPBL, ARHGEF4, SETD7, APEH, PPIB, NANS, SLC35B2, KPNA7, PLCG1, UQCR11, CLPTM1, PROK2, SYNE2, CNMD, P2RX7, EP400, AKAP5, QKI, MOCS3, PCNX4, NARS2, SKA3, KLHL42, CFD, CDR2, LINGO1, ALMS1, FANCM, PROZ, NUDT14, PRRG4, PAPOLA, DDX25, SUPT20H, TTN, TLR7, PRC1, BCL7B, FLT3, TMC4, RLBP1, YIPF1, SLITRK1, ETHE1, COL12A1, PAG1, PALS1, DRC3, CDC6, COMTD1, HSPB8, OGDH, RAD17, GGTA1, ADCY3, RORA, ALG12, SNW1, KIF21A, ISL1, TFB2M, CD9, SDE2, EMC3, DCP1A, VMA21, UTP14A, NHEJ1, PAFAH2, RNPS1, ATP2B2, MET, GRB7, GUCA1A, ZBTB18, ERI3, KLF8, EFNA4, CLN3, ZNF782, SMURF2, TCAF2, SINHCAF, PDE4D, ISOC2, HDDC3, TANK, ACAT1, TRIM2, TOR1AIP2, NAA35, CYB561A3, DERL1, ASL, DDHD2, NT5C, TDRD6, GTF3C2, JMJD7, INVS, LPCAT3, LYPD1, RANBP3, ESYT1, SLC13A3, XYLT2, COMT, GCDH, WWC1, UBE2D3, G6PC3, RNPC3, WDR5, FANCE, SLC67A2, APOOL, TTC4, CALD1, UTP18, RPS6KA5, ST14, MLYCD, UQCRC1, KLHL25, TP53BP2, NUP107, MLLT11, RABEP1, PALMD, SFI1, BTBD7, METTL27, ERCC6, STAU1, MAP4K2, MFSD1, ASAP1, CCDC80, DPYSL4, WDTC1, CAMK2N1, DESI1, MMP11, VAC14, NEUROD6, KCTD5, RBSN, SLC39A2, HECA, DSE, SH3GL3, MRPL20, LHFPL6, POMT1, C8G, AKAP11, THAP9, NRBP2, UGCG, NT5C3B, COMMD1, MIF, NRP1, LY6E, MARVELD1, LLGL2, MAPK8IP3, GPBP1L1, UHRF1, EPN2, DNAJC27, SPINT1, NMNAT1, AGBL5, GALNT6, RND1, TMEM45B, PCGF1, GFRA4, IL17RE, OARD1, FBXL7, RABL3, VPS37A, PLEKHF1, HEMK1, BPIFA1, LRP10, APOBR

Column: oncotarget-07-74120-s005.xlsx-Sheet1-Unnamed_7; oncotarget-07-74120-s006.xlsx-Sheet1-6_1; oncotarget-07-74120-s006.xlsx-Stage-Specific-Unnamed_45
Caption: 4 modules were significant to morula/blastocyst (Figure 2B, Supplementary Figure S1 and Supplementary Table S3-**S4**)
Genes (558): ATF7IP, TUT1, HIP1R, PRNP, CCDC86, TERF2IP, DNAJB2, RORC, CCNL2, SF3B2, EIF6, SLC5A6, VKORC1, ZSCAN12, CUL1, SLC35D2, CLDN10, SAA4, IFT56, F2, MFNG, NOAZFP, CD58, OLFML3, MED12, TPD52L1, TFIP11, ANO8, TNPO3, ABCD3, FNDC3B, PPP3CA, NGRN, ALG1, WDR11, ZDHHC16, UBE2L3, ABCB7, URM1, WDR89, SLC13A2, SRGAP2, CCL1, SERPIND1, TNPO1, KLHL28, OSBPL9, CATSPERG, VPS16, CLDN12, B4GALT5, ENPP5, SMOX, SYNCRIP, ARMC6, EIF3E, GNG10, CCNL1, GTF2H1, CIAO2B, PPRC1, YTHDF1, MARCKS, VPS50, ADAM9, AHR, ZNF165, NOP14, SACM1L, MED28, PA2G4, PPCS, ATP23, COX10, POLG, GNPNAT1, NECAP2, TTC27, PRRG2, BCL10, COX6A1, LANCL1, CRBN, DPYD, KLHL24, YRDC, TIAM1, RABGEF1, TMED5, ITPRIP, VAV3, ZNF543, KIRREL2, USP32, DNAJC9, NEIL1, ADNP, PLAAT3, TOMM40L, TMEM53, RYK, ATG16L1, ZMYND8, SEC63, SFXN4, SOAT2, BCL3, NAE1, NUP188, LRRK2, EIF4G1, PES1, TAB2, COX15, TSPAN13, SFXN2, CHD2, CHMP5, AP4M1, SLCO4C1, ZNF132, EFS, AXIN2, GNS, CASP6, PRXL2A, ZMYM1, IRF3, CHD1L, RPF1, RAB2A, TCF19, HES6, ATP6V1C1, ADPGK, METTL2B, TRERF1, SIRAL2, BRD10, GPR68, ZNF26, PRPF38B, ZNF180, PCNT, TULP4, ARHGAP1, NFYA, AQP11, DENND4B, CSNK1A1, DCAF11, PRPF31, DMPK, CPSF6, ACSL1, MVK, TBC1D2, MKKS, PAAF1, SETD2, DDX56, RPL7, GSKIP, PYROXD1, UACA, UMPS, ING2, PDCD4, PURB, PCBD1, NOL7, ZNF408, CELA1, KLRK1, CLASP1, XAB2, ASGR2, THAP7, FBXL14, TINAGL1, CENPA, CDK1, RDH14, NCAPH, COQ3, WDR46, MAP3K12, RAB3B, PSMC6, MAK, BHMT, R3HCC1L, RCBTB2, RBPMS, RRP1B, REEP2, MTERF1, THAP3, EBNA1BP2, WDR54, P2RY1, NKRF, SUPT4H1, SLC6A8, TICAM2, SLC35F2, CMTM7, NCBP2, SMARCE1, ZNF639, KCNT1, ZNF189, FUCA1, PDP1, NICN1, SMG5, HNRNPR, RPAP2, WRAP53, ANP32E, PRPSAP2, PITX1, STT3A, SAV1, ADAMTS1, KLHDC4, PLA2G7, RRAS2, KIFAP3, PAGR1, VPS35, LRRC47, PRPSAP1, RBM10, ELF2, TTC14, SLC17A5, LACTB, RNMT, ARHGEF12, POFUT3, LETM1, RAB11A, IL17RC, KPNA3, DIDO1, TAFA1, LUC7L2, AMFR, MBD1, SF3B5, DSEL, LHFPL2, PGM3, MAOB, NBAS, CRELD2, APIP, SYBU, IKZF5, CYP4A11, LONRF3, OXSM, PUM1, RAET1G, MTFR1L, TCF3, NUAK2, TPPP3, PIH1D1, DAGLB, PLAAT1, UBE2V2, RINT1, PDXDC1, VEGFA, ELOA, GNAS, TAF4, ZNRD2, STAC3, SNAPC1, SNX19, DHX16, FLVCR2, NEURL4, SCO1, CCZ1, PCMT1, PRADC1, SMARCD2, POGK, RPS7, GSTA4, PAXBP1, ENPP1, WDR43, SYPL1, SMYD2, SKAP2, PIM2, CTNNB1, TRIM35, TMEM35A, POLR2B, TOP2B, MAN1C1, KEAP1, JMJD4, NUP85, PSMD12, EMD, MCM3AP, TSR2, GGCT, GPD1L, MYC, IRGQ, RHOT1, GORASP2, GNAI3, VPS8, ZBTB10, ARF1, PITX2, EIF3H, PGD, CHD8, SLC25A19, BST2, TBCD, CHD4, MGA, TDRD9, SLX9, PTRHD1, SCLT1, SEMA6C, ZNF212, SH3GLB2, IDO1, DUSP23, SEZ6L2, NPHP1, TARDBP, PGAM2, NUDT9, GARRE1, TANGO6, RBBP6, ARHGEF28, MTMR14, RALA, SNRPD2, TRA2A, DBF4, EXOSC2, SRXN1, GMEB2, SMIM5, BIN2, STX12, SON, RCSD1, PRKAB1, XRCC1, LMO2, LTBP1, PDZD8, PTP4A2, TMEM14C, SWAP70, SUV39H1, LUC7L3, MELK, MUTYH, VEZT, CCNY, FMOD, DCK, TRIP12, RNASE6, TTC22, HAAO, CRYBB2, NECAP1, HAT1, CLDN5, MAGEH1, DENND10, DRG2, ATXN7L3, XTBD1, PFKFB2, NCOR2, CNR2, CLIC4, MMACHC, CDH17, SURF2, IL10RA, PDCD10, YIPF4, MAP3K11, CSDE1, PHETA1, IFNAR1, GRWD1, ZNF432, BYSL, UBR4, TNC, SLC2A4, POLR3E, ABCB8, NFKBIL1, KCTD18, HMGN3, MOGAT2, RRAS, FAM149B1, CCDC174, ZNF576, COBLL1, PTGER3, CD40LG, PTPN5, PIGR, VDAC1, GEMIN4, BROX, RAP1A, RBM12, WDR74, RSU1, CHCHD1, MARF1, ALDH7A1, TFCP2, VAV1, ULK1, STAB1, MTMR6, ORAI1, DUSP1, WNT11, GABARAPL1, MTHFD1, HOOK2, TBCB, PIGU, VPS45, ZBTB35, TRIM6, PSIP1, COL3A1, CABYR, NKAPL, SERPINC1, RNASE12, ADAM8, EEF1AKMT1, NFKBIE, HS3ST6, MX1, UBXN4, HSF2, NOL11, ETNPPL, TMX2, APPBP2, AKAP8, ARMC8, AFG2B, TTC36, ZNF827, AMN1, TMEM33, RHAG, PRORP, PARP6, POMK, KEL, KLHDC2, ZBTB24, LECT2, MAPK14, CARMIL1, KDM5A, PI3, RHOU, ZNF174, RIF1, USP42, CHGA, SPOPL, APLF, KLHL22, ENOX2, SLC25A33, MOG, SEMA4F, ACVR2B, SLCO2A1, ING1, MED31, CCDC59, HEATR1, CH25H, DDX28, DDX18, SEC13, EZH1, IFT43, PRR5, FOXA3, VRK3, RPA1, SEPHS1, KCNH3, NEDD4L, METTL25, ZNF668, TESK2, BTK, FRS2, LRRC14, TMEM64, MRPL38, TAF11, FSCN1, RNF144B, ZMAT5, DYTN, FZD9, CISH, TMEFF1, ZNF653, THNSL2, GSAP, FRRS1, PDE4DIP, ITGB3, THAP4, PDCD6, ZMPSTE24, BRD8, OCLN, DDX42, AMOTL2, CEL, DECR1, MFN2, CDK6, CRHR2, SFT2D1, WSB1, UBE2H

Column: oncotarget-07-74120-s005.xlsx-Sheet1-Unnamed_8; oncotarget-07-74120-s006.xlsx-Sheet1-7_1; oncotarget-07-74120-s006.xlsx-Stage-Specific-Unnamed_43
Caption: 4 modules were significant to morula/blastocyst (Figure 2B, Supplementary Figure S1 and Supplementary Table S3-**S4**)
Genes (354): SETX, PLVAP, POP1, MIPOL1, PIP4K2C, ZNF317, PLD5, ASB7, GINS2, ZNF521, SLX4, DESI2, PARP14, NOCT, BRCC3, DOP1A, CHRD, ATP6V0E2, NFE2L1, PTGFR, UGP2, ST8SIA1, RGP1, JAKMIP1, DRC10, UBTD1, ZC3H15, ASCL1, ADSS2, USP43, USHBP1, RIOK2, PSMA4, CCNE1, RGS13, ACLY, HYDIN, PACSIN2, CMTM4, ETNK2, PRDM10, UBA7, MMP19, UBAP1, XPO6, ELL2, RSRC1, RBM19, CTSZ, AXIN1, TMEM38A, CSTB, CLDN2, HS3ST5, NSDHL, SH3BGRL2, KAT2B, SDC1, HSD11B1, ARF5, GART, PLK4, RBM25, DNAAF2, PLIN2, AGO3, NOL9, ERI2, GMPPA, DPP3, CLNS1A, ANAPC16, NLGN3, ADAM33, CDK13, TRPV1, CHEK1, RASAL1, GLYAT, LRRC1, MIMS2, IL2RG, G2E3, TACR3, LGALS3, COQ7, HSP90AB1, SHISA2, TFRC, UBXN2A, HINFP, PRMT2, SS18L2, CLCN4, PLEKHM2, NRBF2, EIF4A3, MITF, PPP1R10, BCL2L12, SLC17A6, CALCB, HFM1, RNF7, FBXL8, NALCN, MBD2, EOGT, NEFM, GTF2I, ZAP70, SPTBN2, OGG1, KRT17, EQTN, GJB6, ANP32A, PCYOX1, ANKRD50, PAWR, HKDC1, EXOC6, PCID2, SLC2A3, MANBA, ATP6V1H, NPAT, XPO4, CXADR, TAMALIN, ANGPTL4, ARHGEF6, ESRRA, LMO4, AQR, KLRD1, AMIGO2, HSD17B6, SERF1A, ELP5, LAMP2, PCNP, ZNF608, DIS3L, NFAT5, AP2B1, PPP4C, SCAMP5, OSBPL1A, PRPF39, USP38, CCNT1, C7, SHC3, MRAS, WDR59, PANK1, ZNF207, TJP2, MAP3K8, ABHD3, SLC38A1, XRRA1, MMRN1, ZNFX1, SH3D19, AVPR1B, SDCBP, TTI2, MAGOHB, MON2, ACTN4, TM9SF3, UGT2A3, WWP1, JUN, NR5A2, ANKRD29, ZNF394, NUDT4, SUN2, KIF22, CYFIP1, LAMP3, TMEM135, SLC25A25, UCP1, CHMP2B, TATDN3, ACE, ADM5, GAB1, PRSS23, GRINA, RETN, RAB27A, PLSCR1, GRPEL2, KRI1, PHF12, MGST3, SIRT5, SLC41A2, ASPH, AVL9, PGBD1, TSC22D1, NMRAL1, HOXD10, SAMD9, EBAG9, FNBP1L, SLC45A2, TNFSF13B, LXN, SPDEF, LIMA1, SPIN2A, BCL7C, IRX3, BAG2, IFT80, CCDC93, CRYBG2, CCL19, COLEC11, FAN1, SDF2L1, ZNF41, MRPL43, CHTOP, DHX38, PPDPF, DSC3, CYLD, ANXA4, RAB29, KPNA4, DYNLRB2, EPDR1, CRAT, CDAN1, NRAS, YLPM1, TNFAIP1, C1GALT1C1, SPATA2, MTRR, ETAA1, CSRP2, YPEL2, TMEM128, MYH11, RAB15, ZZEF1, ZNF280C, RTN2, RBPJ, CARD10, DPCD, IK, SLC38A11, BAZ2A, ZC3H10, PPP4R1, CD40, DHX57, RRP7A, PCDH10, RXYLT1, PLS3, PURG, ADGRF5, U2SURP, DIRAS3, BRI3, UNC93A, AMELX, IFIH1, POLA1, MPLKIP, SUCLG2, HEATR3, PATL1, GPM6A, PRDX3, EPC2, SDC2, C5AR2, ADAM10, CCAR2, LYST, KMT5A, FUBP3, EZR, TAGLN3, GUCY2C, SLC25A40, SLC39A6, CRYM, TTC17, MAP1A, PGR, BRWD3, POLR3B, ZBTB9, PPP4R3A, MCM5, TRPC1, CRYAA, ALS2, SH3BP5, ERI1, SNAP25, SYNJ2BP, CRABP1, CKMT2, BMP7, RPRD2, MKRN1, HDC, SRP72, GABRB3, ACSL3, FUBP1, ATG4D, UNC50, FECH, AZI2, CDK9, KMT2E, CTDSPL, SPATA24, VAMP3, IQGAP2, GNPDA1, CTNNA1, NEURL1, ITPKA, MB21D2, DAXX, POLH, GABRA1, SRI, RAVER2, TMEM208, CRYBA2, ELF3, LRP12, HMGN1, GPN3, FSD2, OTUD4, SRSF11

Column: oncotarget-07-74120-s005.xlsx-Sheet1-Unnamed_9; oncotarget-07-74120-s006.xlsx-Sheet1-8_1; oncotarget-07-74120-s006.xlsx-Stage-Specific-Unnamed_31
Caption: 4 modules were significant to morula/blastocyst (Figure 2B, Supplementary Figure S1 and Supplementary Table S3-**S4**)
Genes (206): PRSS12, DDX47, CENPM, METAP2, MMS19, TRAPPC4, PURA, INTS5, RAB4B, MRPS7, ZPR1, SGO2, SGIP1, UBAC2, SAFB, PHKB, SLC22A23, ERP44, FUS, FANCA, CHST9, SIKE1, YY1, EDC4, PRKD2, ZNF79, MPDU1, HAX1, DOCK7, SEMA3B, VBP1, EXOC8, BAG5, POLDIP3, STX5, PHF2, WARS1, NHSL3, USP16, VEGFD, ZDHHC2, SCYL1, RNF215, ZRANB2, AGTPBP1, CHMP1A, RNF4, FAM171B, BCAR1, SNRPD3, EXOSC9, RTCA, IQGAP3, POLR2M, LIPT1, GTSF1, POU2F1, DAP3, RPH3AL, MRPL51, CDKN1A, SUOX, NOP10, GAR1, KCNMB2, RETREG3, RSRC2, TIPARP, SLC22A3, PML, USP12, DHX30, RTF2, ACAD10, QPCTL, CIDEB, CDH8, ABTB2, WNK1, ZFAND2A, GLB1L, CLCC1, PABIR2, EIF1AD, EIF3J, RPS6KC1, DGCR8, NSUN5, TRAPPC3, NOP56, KIFBP, TRAK2, FBRSL1, ARHGAP26, LENG1, C2CD5, CSN1S1, TRMT10C, PHRF1, FAM204A, SDAD1, TSC1, TGFBR3, NADK2, TINAG, GOLGA3, TOR3A, NSA2, CDC42SE1, ZC3HAV1, STAC, JTB, SAR1A, SGCB, HERC4, COLQ, PCMTD1, SPSB3, TIMM13, UBE2O, UPF1, NXF1, LIX1L, PTPRN, PTCD2, TNFRSF1B, CCR5, PDK4, DPY19L1, SEC31A, APEX1, EGLN2, ORC1, ST6GALNAC4, ASCC2, SAMD1, JCHAIN, PRMT6, UCK1, PDCD11, FBXL6, HOXB2, PSMD6, DECR2, NOC2L, RP9, CNOT1, CDCA5, EDEM2, ASB6, GATD1, AMY2A, HOXB4, CABP2, TARS2, URI1, DFFB, SETD9, TRPM3, DUS3L, HAUS4, IRF1, MRPS30, RPF2, CSTF2, ABCF1, SEMA4B, INPP5K, PTGR2, TOLLIP, UBA1, ZCCHC8, POMGNT2, HPS5, DRG1, TBC1D14, VSIG10, MSRB3, EEF1AKMT2, EMG1, HPS3, PAM, DONSON, RAB35, TMEM177, EIF3B, UBL3, ADAM15, ASNSD1, KLHL33, CCDC43, PRMT5, TRAP1, PIEZO1, PGA5, VPS52, CST6, CCDC25, EXOSC1, SIPA1L3, TMEM183A, GABARAP, ADGRL4, COL4A5, FASLG, SCML4

Column: oncotarget-07-74120-s005.xlsx-Sheet1-Unnamed_10; oncotarget-07-74120-s006.xlsx-Sheet1-9_1; oncotarget-07-74120-s006.xlsx-Stage-Specific-Unnamed_39
Caption: 4 modules were significant to morula/blastocyst (Figure 2B, Supplementary Figure S1 and Supplementary Table S3-**S4**)
Genes (161): MYO9A, ANAPC13, TSPAN12, MAP10, MUC19, MMP13, APC, CDV3, BHLHE40, GPRASP3, SPATA7, DMRTA2, GSTA2, PLPBP, SRRM1, NCOA7, SF3A3, TSHB, NEMF, EMCN, HOXA10, MYL4, FKBP10, ANKRD12, NUDT5, ASH1L, SLC6A1, PPP1R3B, KRTCAP3, INTS6L, ACOX2, NAPB, SLC25A12, SFRP4, GZMH, SERTAD4, CRISPLD2, HHIPL2, CTSB, WBP4, DCN, LTN1, CCDC138, TRIT1, F2R, PEG3, PNLIPRP2, SMPDL3B, HNF1A, UBE2E1, UBE2E3, ECT2L, GPBP1, OASL, SYNE1, AIFM1, SCARF1, CSF2RA, MAP7D3, PARD3, CXCL3, ADGRD1, PRDX1, SPINK7, CELF4, ZNF638, EMX2, DAW1, HARS2, LYPLA2, TET3, ANKRD11, CCNK, CIAPIN1, MAPT, CPNE8, STAT4, MEDAG, ARGLU1, FAM110A, TKTL2, RBBP8, BUB1, RAD52, ITPA, LRSAM1, SPAG5, DEFB1, ESD, PAPOLB, IGFBP7, IGSF10, CUL5, DNAI3, SYT17, HOXA11, BCO1, BCAT1, DUT, PCF11, SCOC, DSC1, PDIA4, SHISA3, PROP1, NMB, TOP2A, ADGRG7, RPRD1B, FILIP1, REV3L, SERPINA7, ARHGAP18, AFAP1, JCAD, MYH3, MATN2, S1PR1, ALKBH8, PTEN, KDELR3, PLOD2, CNKSR2, ASPN, IFI44, ELAVL3, IDH3B, ADRB2, IPMK, BRK1, TOMM6, POLR2H, TCOF1, DNAJC12, SERPINI1, NRG1, SLC7A8, EAF2, COLGALT2, ADAMTS6, TNPO2, MYO1G, STX19, JAM2, LTB, CCDC39, AMY2B, RAD9B, PFN1, CNTNAP3, DDX54, BDP1, SLC29A1, PHF20L1, MYO1A, PBX2, PAH, NOLC1, NIPA2, HEPH, LUM

Column: oncotarget-07-74120-s005.xlsx-Sheet1-Unnamed_11; oncotarget-07-74120-s006.xlsx-Sheet1-10_1; oncotarget-07-74120-s006.xlsx-Stage-Specific-Unnamed_19
Caption: 4 modules were significant to morula/blastocyst (Figure 2B, Supplementary Figure S1 and Supplementary Table S3-**S4**)
Genes (167): RALGPS2, MARK2, GPATCH2L, ARMC7, INTS6, RASGRP2, LMO7, TEK, ADAR, PPP1R15B, PPP3CB, NCKIPSD, ENTPD5, FMNL3, CHAF1A, SYTL3, ACTR6, NISCH, MAP4, BSCL2, VAT1L, RIOX2, JARID2, SHC1, LIG3, SLC30A1, N4BP2L1, PPARA, DEPTOR, PRKCH, FRK, ABCG8, TK2, CEP70, PARD6A, LGI4, RAD18, FAM111B, SNRPB2, RNF40, ZFP69, IMPACT, DPH2, F2RL2, SMAD3, PSMG3, PIR, ZDHHC5, C2, ZNF691, ATG4A, MEP1B, EFHC2, MCM7, BMPR1A, TAB3, PRKACB, ACAT2, RPL27, TGFBR1, USP2, PANX1, ANKRD17, FCER1A, GCLC, DLG5, MAL2, CDK8, SCHIP1, CDC42BPA, CLIC6, DIO1, TBCE, RGS10, MEFV, CFLAR, ADAM12, CCDC92, RPS21, ZNF326, S100B, TACSTD2, TRAF6, ZSCAN31, USP28, AKAP13, ATF7, SLC4A1AP, COG8, SHOC2, MARCKSL1, SDSL, MAPK10, FAM107B, ERRFI1, HMGCR, GABRA3, MAPK1, ACBD4, OGDHL, STRADB, GNG12, PSME3IP1, ZC3H8, RNF167, ZFPL1, KLHL2, CTBP1, GCA, CLN5, LMAN1L, ACTN1, BAG4, FOXF1, STK38L, FABP4, CSTF2T, TRIP4, PANK3, POLR2A, ERLIN1, STRADA, RACGAP1, TAF5L, CUL4B, ERC2, PLEKHA8, FAT1, AZIN1, MSH6, PDE6A, ZNF34, UCHL3, GPR137B, RAB9B, RPL30, CTNND2, IWS1, PKMYT1, EPB41, AUH, YWHAZ, RAB11B, MPHOSPH8, CDCA2, SLC6A4, SPECC1L, ITPK1, EIF5B, TXNL4B, AIDA, MAGI3, SPRY1, TXLNG, LRCH4, MEAF6, STX4, MYO1B, STON1, MYPN, ADAP1, ARHGDIA, IL18R1, ANAPC10, MRPS5, DRC1, APBB2

Column: oncotarget-07-74120-s005.xlsx-Sheet1-Unnamed_12; oncotarget-07-74120-s006.xlsx-Sheet1-11_1; oncotarget-07-74120-s006.xlsx-Stage-Specific-Unnamed_51
Caption: 4 modules were significant to morula/blastocyst (Figure 2B, Supplementary Figure S1 and Supplementary Table S3-**S4**)
Genes (165): ELL3, H1-2, TMEM243, KITLG, PHLDA2, SLC35F5, ANKFY1, GAL, RBM43, FYTTD1, JUNB, ARHGEF1, CLCN3, RBM15B, SFSWAP, ITGA6, MBNL3, PRKD3, CREB3L3, SLC23A2, EIF4E, UBXN8, NDUFV3, RSBN1, SREBF2, CREB3L4, JAK3, CCT8, MLF2, DSN1, HOXC5, CD2AP, SLC39A10, FAM114A2, HNRNPD, RPH3A, TLE1, SNRNP48, NPL, NFU1, TMEM131, CNTRL, RCE1, ST13, LAMA1, CMTM3, CTDSPL2, SIRT6, NARF, MTDH, RHOBTB3, PTPRK, E2F1, FEM1C, POLR3D, SMAD4, ELMOD2, RUSC1, RPS6KB1, TES, TRIM68, TMED10, TMEM260, KLHL11, EYA3, FGFR1OP2, CNOT4, SPTY2D1, THAP6, PACS2, SLC12A7, MINDY2, EZH2, CENPC, TRIM38, ZCRB1, NCOA4, NR1D1, CHMP3, ZMYM3, RAP2A, RUNDC1, PHKA1, NAB2, DNAJB6, UPF2, ACADS, TMEM123, AGO2, AP1S1, KIAA0408, ABCC1, COL6A6, CD8A, FBXO22, MYNN, RSBN1L, BIVM, S100PBP, MYO1D, FXR1, CCDC8, FMO5, LAMB1, MAX, CDC7, TSC22D4, MOSPD1, LAGE3, HSPA2, HSD17B4, RAB24, AP1M1, NBR1, CDK2, SLMAP, PXDN, CEBPG, AKAP12, SHANK3, ALG11, CSNK1G1, FAM43A, PBX3, MCOLN1, GNG2, NUFIP2, HDAC8, CTPS1, UQCC1, HLTF, STARD3NL, PRPF18, DEK, ZC3H18, JKAMP, DHTKD1, LONP2, PHLPP2, MEIS1, MIOS, ADAT1, PRUNE2, LOXL2, HHATL, APMAP, ANKRD13D, GRB10, GMFB, SLC39A1, MTRF1, CGN, RBM26, PARP1, ZNF547, ABHD5, ISCA1, SYNGR2, ATP1A1, PDXP, PSME4, CLIP1, SOCS4, CCDC97, ARMC1

Column: oncotarget-07-74120-s005.xlsx-Sheet1-Unnamed_13; oncotarget-07-74120-s006.xlsx-Sheet1-12_1; oncotarget-07-74120-s006.xlsx-Stage-Specific-Unnamed_27
Caption: 4 modules were significant to morula/blastocyst (Figure 2B, Supplementary Figure S1 and Supplementary Table S3-**S4**)
Genes (131): EXOC4, COMMD6, CMTM6, TJP1, PTPN21, FABP7, PNISR, CYYR1, ZNF821, RAB40C, DENND4C, KANSL3, DHDDS, GDPGP1, ACKR3, RYBP, TOB1, SLC27A6, FBXO38, TMEM179B, STAG1, TMEM181, BABAM1, LYAR, RASIP1, LRIF1, UCK2, ENAH, EIF4E3, ELAC2, UNC5A, MPHOSPH10, REG3G, ZNF572, PRL, DYNC2H1, AKAP8L, RPP30, COPS8, EDC3, UTP25, GLMN, PRKAR1A, POLR3A, ZNF574, BRIX1, SEC14L1, MUL1, ATP5PF, NOA1, SCAMP3, SMIM10, SMU1, B4GALT3, FGFR2, ARL1, ACBD3, MYH8, RLIM, DNAJB1, PBDC1, MOSPD3, AEBP2, DTX3L, TTC33, POLR1A, INSR, MDFI, PXMP4, MCM6, UTP4, ZBTB40, ICMT, PDE12, KATNA1, CPT2, TFDP1, COQ2, ERCC4, CD164, CD163L1, SIRT1, KANSL2, IL13RA1, STK17A, MAN2A1, MED26, PRKAR2B, NBEAL1, CTCF, DOCK9, EFR3A, IARS1, GCAT, SIPA1L1, DDX21, ARID3B, GPATCH3, TSR1, TOPORS, TOM1L1, TYW1, FPGT, MOSPD2, HDAC3, CERS2, TAF1C, ESR1, UBA2, GJA5, GMEB1, RAX2, RFTN2, RBM45, SLC25A15, SEC62, CCDC102A, NTM, RPAP3, SCAP, HERC5, MFAP1, SPRTN, TRMT1L, LYSMD1, NUP50, CDADC1, ZNF384, LRBA, FAF1, MPG

Column: oncotarget-07-74120-s005.xlsx-Sheet1-Unnamed_14; oncotarget-07-74120-s006.xlsx-Sheet1-13_1; oncotarget-07-74120-s006.xlsx-Stage-Specific-Unnamed_53
Caption: 4 modules were significant to morula/blastocyst (Figure 2B, Supplementary Figure S1 and Supplementary Table S3-**S4**)
Genes (101): RAB7A, EXOSC10, HSPA4, MYB, CPNE9, PTGFRN, HECW1, DNASE1, NIFK, CLIC2, SSR1, TMEM51, ABHD16A, SAP30BP, NAMPT, LIX1, MRPL42, FKBP1A, IGSF9, SCNM1, DYNC1H1, PPP2R3C, UBE2K, PSKH1, KRT20, GCFC2, TP73, NASP, ACOT13, ASPA, POLR2K, TSLIG3A, CDT1, PTOV1, ARL6IP1, EID3, CCSAP, CBR4, TEN1, PDLIM1, NUP42, CCDC82, NRROS, EEF1A1, SRD5A3, LMNB1, OFD1, ZC3HC1, AMMECR1L, CXXC5, MFSD2A, NAA50, POLR2D, MFAP3, RIDA, ETV4, UQCRH, ARHGAP31, SREK1, SCARB2, BRMS1L, TUT4, POLR3H, NME3, VCPIP1, IDI1, RMND1, NPFF, NSMCE2, TMEM40, FAR1, TMEM80, HIRIP3, MTF1, GNB4, TUT7, IARS2, CLDN23, SLC25A28, FITM2, CHST14, FBN3, ASCC3, RBM4, SNX24, ABCC9, HAUS2, SASH1, CMBL, CDC40, NAAA, DUSP14, GRAMD4, CACUL1, SLC71A1, DHX29, FH, TRPC3, RAB17, N4BP2L2, RNF5

Column: oncotarget-07-74120-s005.xlsx-Sheet1-Unnamed_15; oncotarget-07-74120-s006.xlsx-Sheet1-14_1; oncotarget-07-74120-s006.xlsx-Stage-Specific-Unnamed_61
Caption: 4 modules were significant to morula/blastocyst (Figure 2B, Supplementary Figure S1 and Supplementary Table S3-**S4**)
Genes (101): CLN8, USP15, RNF128, LSM5, TMED3, S100A7, SARNP, WAPL, ARRDC1, STXBP2, RAB5A, MAP7, CENPT, PMVK, ATP5IF1, STX8, ATP6V0D1, TLCD1, ARHGEF18, FBXL20, PTPMT1, BAZ1A, TRIOBP, ADA, NUP98, SMARCB1, BLOC1S1, TMEM67, MCMBP, GAPDH, SLC68A1, OPTN, PLEKHG4, IMPA1, KIAA1143, STIL, HDAC4, WDFY1, DCAF6, RASL11B, DLX4, WASHC5, PNKP, STARD10, PAX6, IFI27, RLF, VIRMA, BMP4, FKBP4, TMEM184B, DDRGK1, MANBAL, PDE8A, SNRPA, DNPEP, MTHFR, SKP1, TMEM9, PPM1B, PAK1, TTF1, PLEKHH3, RHOC, ASPHD1, TXNDC12, P2RX4, ABHD6, ZHX1, ARL4D, NUP58, SVOPL, OGT, PGM1, CDKN2AIP, TMPRSS15, PCM1, SARAF, VPS36, PIAS3, CKAP2, PLEKHJ1, FHL2, TM4SF18, KNL1, ECSIT, PHTF1, KLHL21, HAPLN2, NAA60, EDF1, CASP9, PRDX5, TMED7, GDNF, HMGA1, ACAA1, PKM, VSIG2, ANLN, TPR

Column: oncotarget-07-74120-s005.xlsx-Sheet1-Unnamed_16; oncotarget-07-74120-s006.xlsx-Sheet1-15_1
Caption: 4 modules were significant to morula/blastocyst (Figure 2B, Supplementary Figure S1 and Supplementary Table S3-**S4**)
Genes (87): FGF11, IGF2R, HCCS, RNF121, ADCY6, PEX10, MESD, CADM4, AHRR, UBE2T, COL27A1, MRM2, RICTOR, MANEAL, ZNF385B, OAF, KAT5, UBE2F, TRPV4, PTCD3, TMEM97, TMEM11, IFIT5, CD99L2, LSM3, PHB2, GPR108, CAPZB, NDUFS1, GPN2, LAMC3, ATP6V1E1, CCT3, EIF2A, MAPKBP1, GEMIN6, DEPDC5, GKN1, GNL3, PIK3C3, CACYBP, NELFE, DIXDC1, CPSF3, PSMA6, ZCCHC17, PSMC2, NSFL1C, SOS1, TPRKB, SSBP1, PAIP2, FXN, CLTA, FILIP1L, MRPS2, PSMC1, TGOLN2, PSMD3, PDZD11, PIGH, CSNK1D, ARPC5L, OXA1L, COPE, RBM5, DHPS, MRPL9, CNPY2, TMSB10, HSPA8, MYO5C, NDUFB9, SELE, SGTA, POR, DDX39B, DNAJA3, MRPL40, RFC5, ARF6, DIP2C, APEX2, DHRS12, CRYAB, KYAT3, GADD45GIP1

Column: oncotarget-07-74120-s005.xlsx-Sheet1-Unnamed_17; oncotarget-07-74120-s006.xlsx-Sheet1-16_1; oncotarget-07-74120-s006.xlsx-Stage-Specific-Unnamed_47
Caption: 4 modules were significant to morula/blastocyst (Figure 2B, Supplementary Figure S1 and Supplementary Table S3-**S4**)
Genes (86): CCDC137, DKK1, SYT11, FGL1, SRSF4, SLC18A2, ZBTB21, HSPE1, PPIP5K2, PCBP3, NOL10, CCL22, AP1AR, ACBD5, RRN3, PRXL2C, ANO10, POLL, GSE1, MIMS1, ASXL2, RRP15, BICD2, CNOT6, ATP11B, MPC1, HSPA12A, SCNN1A, MLEC, ZBTB32, SNF8, ARHGEF10L, TMEM37, GLUD1, OSBPL8, SLIT2, RWDD4, LACTB2, NME2, CSRNP1, EHD3, STN1, FBXO33, CENATAC, GUSB, ACTR3, MTA3, NR2F2, PPP2R5E, ATP7B, ELOC, HYLS1, IGFBP2, BUD23, NAP1L4, CEMIP2, LAMP1, PMEL, KIF2C, FCHSD2, ZFYVE26, FASTKD2, GPSM2, ZBED1, TM9SF2, PGBD2, NPC2, NOB1, CHRNB1, GNB1, ATXN10, CYSTM1, BPNT2, PRKCI, EPHX3, C1QTNF7, MRS2, RSPO3, RMI1, SENP6, DOCK1, PTGS2, ADK, IDH1, TOX4, NRK

Column: oncotarget-07-74120-s005.xlsx-Sheet1-Unnamed_18; oncotarget-07-74120-s006.xlsx-Sheet1-17_1; oncotarget-07-74120-s006.xlsx-Stage-Specific-X4_Cell
Caption: 4 modules were significant to morula/blastocyst (Figure 2B, Supplementary Figure S1 and Supplementary Table S3-**S4**)
Genes (71): ANAPC7, IFT46, FNTB, SYF2, TRAPPC1, INTS10, ZCWPW1, MPRIP, UNC119B, KIF9, APTX, CPA5, CLEC4F, CHST11, RNF217, RNASE10, SRGAP1, GSDMC, TDRD3, ZFAND3, RBM7, FLAD1, RNF43, SIPA1, PTGER2, CDK5, MAD2L2, SOX15, MED23, RNF31, MLN, CEP72, APOH, SFT2D3, EPHX1, OTUD3, LCP1, COL11A1, ARAP3, HDGFL3, KIF19, MIDEAS, HDAC7, MRPL14, HRH1, SMURF1, TRPV6, DCUN1D2, SLC51B, RYR3, MTHFD2L, IDNK, IP6K2, CREM, POP7, PPME1, PFKFB3, ENTPD6, EXOSC8, CFAP100, CLU, SEC23IP, WSB2, DDB2, ZSCAN29, FABP3, RAPGEF1, SUGT1, GBP5, ZNF397, DGKI

Column: oncotarget-07-74120-s005.xlsx-Sheet1-Unnamed_19; oncotarget-07-74120-s006.xlsx-Sheet1-18_1; oncotarget-07-74120-s006.xlsx-Stage-Specific-Unnamed_23
Caption: 4 modules were significant to morula/blastocyst (Figure 2B, Supplementary Figure S1 and Supplementary Table S3-**S4**)
Genes (58): CSF2RB, BANK1, IL1RAP, ADGRE3, RGCC, CYTH4, HTRA4, NCF1, FLI1, PYCARD, CCR7, ITGB2, APOBEC3A, MMP9, IL1A, CTSK, ALPK1, PTPRC, CD14, IRAK1, CD74, MT1A, MATK, CD244, SRGN, SLAMF9, ITGAX, FXYD5, PLEK, FCGR1A, LYZ, OLR1, TMEM156, LAPTM5, MSR1, CD68, ADGRE1, C1QC, CASP4, S100A9, PDHB, CYBB, CD53, VIM, CCL2, EMP1, TNFRSF1A, RGS1, CXCL8, VSIG4, TNF, LRRC2, S100A12, DEFB4A, C1QA, EDN1, PTAFR, C1QB

Column: oncotarget-07-74120-s005.xlsx-Sheet1-Unnamed_20; oncotarget-07-74120-s006.xlsx-Sheet1-19_1; oncotarget-07-74120-s006.xlsx-Stage-Specific-Unnamed_33
Caption: 4 modules were significant to morula/blastocyst (Figure 2B, Supplementary Figure S1 and Supplementary Table S3-**S4**)
Genes (67): NCOR1, CMC4, CD4, MARS2, FEZF1, KCNJ2, EPC1, SLC6A17, SEC22A, APOL3, SLC25A26, GIMAP7, DNAJA4, SULT1B1, MDN1, HERC2, CNOT9, PIK3AP1, YWHAE, BTBD1, ATXN7L3B, PDSS2, NDST2, DNAJB12, C4BPB, VPS39, NIPSNAP2, NAXD, GMPS, G6PC1, SCAF11, SLCO1B3, MYO5B, RGS5, FXYD1, LAMC2, VGLL4, GRIPAP1, IFRD2, APLNR, DHRS1, KDM3A, WTIP, ULK4, PRRC2C, SCIN, JMJD6, SYS1, ROPN1L, SOCS2, PPP2CB, GLRX3, SCYL2, MAK16, SEC22B, UBE2Z, FMR1NB, LSM2, BTG1, SNU13, NOSTRIN, MYH10, PARN, DMKN, TERF1, DPT, MRPL16

Column: oncotarget-07-74120-s005.xlsx-Sheet1-Unnamed_21; oncotarget-07-74120-s006.xlsx-Sheet1-20_1; oncotarget-07-74120-s006.xlsx-Stage-Specific-Unnamed_49
Caption: 4 modules were significant to morula/blastocyst (Figure 2B, Supplementary Figure S1 and Supplementary Table S3-**S4**)
Genes (63): VNN1, CAND1, CYP4V2, FOXN3, IVD, OSTF1, IGFLR1, KIAA0232, ATP6AP2, FBLIM1, MBIP, CALM2, UGT2B10, TGFB1I1, TRIM41, CIRBP, CD63, TTC12, CDKN2C, ZC3H14, GTF2E1, GDF5, KCTD17, DMTN, ATG12, SGSH, TMEM184C, BABAM2, VPS13C, ADPRM, XPNPEP1, ZNF792, HGD, VPS26A, SNAI1, PRUNE1, BACH2, PLS1, ALKBH1, PRDX2, STMN1, DDX19A, NUDT22, GTF2IRD2, CMIP, XPO5, AHCYL2, EFNB3, ZWINT, MAD2L1, ISG20, SACS, UCHL5, UCKL1, UBE4A, USP48, SHQ1, DSTN, SELENOK, NR3C1, THPO, KCTD10, STEAP1

Column: oncotarget-07-74120-s005.xlsx-Sheet1-Unnamed_22; oncotarget-07-74120-s006.xlsx-Sheet1-21_1; oncotarget-07-74120-s006.xlsx-Stage-Specific-Unnamed_29
Caption: 4 modules were significant to morula/blastocyst (Figure 2B, Supplementary Figure S1 and Supplementary Table S3-**S4**)
Genes (61): GPC5, YWHAG, CYTH2, CTNNBL1, RNF220, NEDD8, RBM22, GPR61, ARR3, PIAS2, POFUT4, IL7, PLA2G12A, CINP, NOP2, MED18, TIMM9, SART1, ATL3, MTOR, GGPS1, TRMT10B, ARFGAP1, ZNF410, CTNNBIP1, BCL2L15, GTF2F1, FGB, DNAJC13, TMEM230, NOL12, TIMELESS, DNTTIP2, TIMM23, GTF3C5, DDX24, RARS1, SPCS3, POLR1E, CAMLG, UIMC1, DHX8, SRP68, AGFG1, CALCOCO1, NOL8, ARL14EP, ZBTB48, YJU2, PINX1, BRAP, SNRNP25, FIP1L1, CWF19L2, EIF2D, NPRL3, TMEM39B, AATF, ABT1, PUM3, EIF2B1
